Source: Rummagene, which extracts columns of genes from supplementary tables. Genes are given as human symbols even where the study used another organism, and not in the table's order.

Genes (5): EZH2, HDAC6, HDAC9, KDM2B, TET2
Column: biology-11-00313.nxml--Epigenetic_Regulators

Paper: PMC8869716
